Paper: PMC9929137
Source: Rummagene, which extracts columns of genes from supplementary tables. Genes are given as human symbols even where the study used another organism, and not in the table's order.

Column: ADVS-10-2205483-s007.xlsx-kinase_screening-Gene
Caption: expressing DsRed‐IRES‐EGFP‐Rab22a‐NeoF1 to identify kinase(s) that regulate Rab22a‐NeoF1 protein stability (Figure 5c,d and Table **S6**)  Supplemental Table 6  Click here for additional data file
Genes (506): PKN1 RPS6KL1 NRK IRAK3 SBK1 MYLK3 HIPK2 JAK1 MAP2K4 TRIM33 AKT2 EPHA4 TEK NEK3 CAMK1G NUAK2 CAMKK2 MAP3K10 CLK3 PKDCC AURKA PIM1 NEK2 IKBKB TGFBR1 RPS6KA4 PRKX CDK5 MAP4K3 MAP3K8 BTK ALPK3 RNASEL ZAP70 NEK9 MELK ROCK1 BMPR1B MAST1 ROCK2 CDK8 MAP3K5 MINK1 PAK5 CASK BRDT CIT BRAF KALRN ADCK2 GSK3B DYRK3 CDK15 MAP3K19 WNK2 MAPK10 TAOK3 TSSK3 MAST3 ERN1 ACVR1 DAPK2 OBSCN CHUK PAK4 TYRO3 CHEK2 TP53RK IKBKE PLK3 NPR2 STK36 CDKL4 RIPK3 DYRK1B MYLK CDK12 YES1 TNNI3K MYLK4 NEK7 STK17A PRKD2 CDK20 MAP3K13 RIOK1 BMP2K HIPK1 SRC CAMK2G CDK19 ALPK1 STRADB WEE1 TSSK6 MAPKAPK5 FGFR3 LYN NEK11 PHKG1 STRADA PRKCZ ABL2 TRIO GRK2 CDK4 FGFR1 MAPKAPK2 NEK5 MUSK WNK4 MAPK8 EPHA7 CSNK1D ULK1 RPS6KA1 INSRR PTK2 TRRAP HUNK LRRK1 PIM2 GAK TTBK2 SGK3 RIPK4 TEC STK35 FLT1 PKMYT1 MAP3K20 WHR1 GRK3 CDK14 MAP2K1 DCLK3 NUAK1 PAK1 CDC7 MAPK9 CLK2 CSNK2A2 ATM CSNK1A1L MAP3K2 PRKCB MAPK13 CAMK2B CDKL3 SLK TRPM7 SCYL3 SRPK2 EEF2K RPS6KA3 CLK4 KDR DYRK4 EPHA5 NTRK2 CAMKK1 MAP4K2 PKN2 LMTK3 ANKK1 EIF2AK2 GRK1 MAPK12 PRKCH TGFBR2 CDK17 PRKCA STYK1 DDR1 STK10 LATS2 PDGFRA TNIK EIF2AK1 ROR1 RIOK2 PTK7 PBK TLK1 MAPK15 STK11 GRK4 MAP2K3 MAP3K11 TRIM24 CDK9 NEK1 SRPK3 EPHA8 COQ8B PXK MAPK1 BLK MERTK TIE1 BUB1B SYK JAK2 ACVR1B TEX14 LTK GRK5 MAP3K6 TTN ITK GRK7 IRAK1 MAPK14 PRKACA MAPKAPK3 AURKB PRKACG PDK3 PRKAA1 MET ACVR2A NRBP1 MTOR STK31 PRKDC LRRK2 CHEK1 FLT4 ERBB4 TRIB1 BUB1 GUCY2D CSNK1A1 LCK STK40 CDK16 TAF1 LATS1 RAF1 NEK10 ACVR1C PRP4K MKNK1 PASK PRKD3 DYRK2 CDC42BPG PLK4 MAP3K9 FYN SRPK1 PDIK1L TRIB3 CDK13 TAOK2 MAP4K5 TTK MARK3 TNK1 EPHA3 MST1R CSK ROS1 MYO3B TYK2 JAK3 SIK1 ACVR2B CDK2 STK39 EPHA2 MAP3K1 UHMK1 PHKG2 CDK18 BRD3 RYK MAP3K7 TBCK TLK2 COQ8A CDKL5 BCR CDC42BPB CSNK1G2 RPS6KA6 PDGFRB CSNK2A1 EIF2AK4 STK17B STK25 PRKG1 BRSK2 POMK MAP2K7 CLK1 MAPK3 ERN2 BCKDK MAPK11 TSSK4 PRKD1 PIM3 PINK1 DDR2 MARK2 GRK6 PAK6 WNK3 GSK3A FGR ACVRL1 SGK2 STK33 IRAK4 ABL1 KSR1 STK24 NRBP2 BRSK1 NEK8 WNK1 BMPR1A EPHA10 CAMKV ILK PAK3 ERBB3 VRK2 TBK1 PKN3 VRK3 CDK11A PDK4 STK3 ALK CSF1R PNCK PAK2 MAP4K4 LIMK2 MAP2K6 PRKACB SMG1 PDPK1 VRK1 MAP3K12 FGFR4 CSNK1G3 LMTK1 PLK1 DYRK1A RPS6KA5 LMTK2 MYLK2 INSR ARAF BMPR2 MKNK2 SPEG TESK1 AURKC CSNK1E NEK4 MAP3K3 RSKR HSPB8 HIPK4 CAMK2D RET CAMK4 CDK3 AAK1 NPR1 STK38L MAST4 STK4 CILK1 EPHB3 ALPK2 MATK AKT3 DCLK2 MAPK6 SRMS AMHR2 PRAG1 ADCK5 MOK BMX STK32C BRD4 PSKH1 SNRK EPHA6 TAF1L EPHB6 CDKL1 RIPK2 SCYL1 CDK7 MAP2K2 MARK1 ADCK1 NTRK3 RIPK1 PDK2 MAP3K15 KIT DCLK1 PRKG2 MOS EPHB1 ULK2 HASPIN RPS6KC1 STK32B TAOK1 FGFR2 PRKCQ AXL EIF2AK3 MLKL PIK3R4 ATR MARK4 KSR2 MAP3K14 TRPM6 MAP2K5 MAPK4 FER MAK NLK LIMK1 PRKAA2 RIOK3 OXSR1 SIK2 TNK2 EGFR STK38 ROR2 DAPK3 NTRK1 CDC42BPA MAP3K4 MASTL STK26 EPHB4 PEAK1 MAPK7 STKLD1 RPS6KB1 PRKCI DSTYK SIK3 SBK2 FLT3 DAPK1 CDK10 PTK6 RPS6KB2 AKT1 ULK3 PTK2B TXK CDK1 IRAK2 NEK6 MAST2 PRKCD IGF1R CSNK1G1 EPHA1 MYO3A EPHB2 BRD2 PLK2 PRKCG FRK GUCY2C RPS6KA2 TESK2 TTBK1 HIPK3 CAMK1D SCYL2 PDK1 ULK4 CDK6 FASTK MAP4K1 CDKL2 STK16 HCK CAMK2A DMPK CAMK1 TRIM28 SGK1 FES PRKCE ERBB2 TRIB2 STK32A

Column: ADVS-10-2205483-s005.xlsx-E3_ligase_screening-sgRNA
Caption: Rab22a‐NeoF1 in the GFPhigh subpopulation compared with the GFPlow subpopulation (Figure 1b and Table **S4**)  Supplemental Table 4  Click here for additional data file
Genes (199): ABTB1 STUB1 KCND1 NOSIP UFD1 PEX10 RNF139 USP51 DCAF5 CCL18 LONRF2 VPS18 UBR7 KDM2A PJA2 CYLD FBXW8 CREBBP SIRT7 RNF220 PEX12 RNF39 VCP TRIM2 RANBP2 SETDB2 MKRN3 BRCA1 RSPRY1 TTC3 DCAF10 SHPRH USP17L1 PDZRN4 TRIM26 ZBTB2 NSD3 TRIM22 UBR4 SIRT6 FBXO2 KCTD14 KBTBD7 UNK KCTD21 HECTD1 DCAF7 KLHL14 NSD1 PHF7 USP11 USP4 PHF2 EIF3F BARD1 FBXO3 KCNC1 KCNG1 TRIM8 TRIM17 MIB2 DDB1 KCNA1 DPF1 USP25 NEDD4 KCTD6 MGRN1 USP53 TULP4 HERC1 PML EZH2 UBR5 DCAF16 SETD7 UBE2E2 USP17L8 FBXO9 KDM4B RNF150 KDM4E KDM4D DCAF13 DCAF8 HDAC2 USP13 TRAF6 ELOA RNF181 MDM2 TRIM47 FBXO24 ASB6 ARK2C TRIM27 SPSB2 RNF7 COPS5 FBXL15 ASB7 FBXO25 KDM3B VHL ASB8 USP30 RNF157 KLHL29 KLHL23 TRIM10 RNF38 NSD2 HDAC7 ANKFY1 OBI1 ABTB2 KAT6A TRIM65 FBXL7 TRIM28 TRAF5 PEX2 KCND3 UBE2L3 UBE2J2 HDAC9 RNF148 UBXN1 UBE2A TRIM38 USP45 TRIM43 KBTBD11 BAP1 CPSF1 KCMF1 USP17L12 KCNS2 SHISA5 BACH1 PRDM6 BRAP KBTBD6 FBXW4 UCHL3 ZBTB14 UBE2E3 STAMBP KLHL5 BTRC CBLC TRIM34 TRAIP RNF145 PRPF19 SETMAR SETD9 UBE2B BTBD9 USP17L13 SIRT4 RNF24 DCAF6 OTUD3 CNOT4 ASB16 MYLIP WWP1 PCGF1 USP17L11 BIRC6 PRDM8 RNF4 PRDM5 HDAC1 ANAPC11 KCTD15 FBXO41 SOCS2 PRDM10 PJA1 RNF208 BTBD8 USP17L4 RNF133 VPS8 PARK7 USP33 RNF26 KBTBD3 BCL6 USP34 DTX3 ASB10 JMJD1C TRIM50 USP54 KCNA3 KCTD9
